Paper: PMC12422803
Source: Rummagene, which extracts columns of genes from supplementary tables. Genes are given as human symbols even where the study used another organism, and not in the table's order.

Column: PHY2-13-e70557.nxml-TABLE_2-Unnamed_0
Genes (6): TRPV1, TRPA1, TRPV6, TRPM8, TRPV3, TRPV4
